Paper: PMC3582986
Source: Rummagene, which extracts columns of genes from supplementary tables. Genes are given as human symbols even where the study used another organism, and not in the table's order.

Column: ijo-41-03-0793.nxml--Gene_name
Caption: Epimutation is involved in genomic imprinting (**Table I**)  Epimutation and diseasehMLH1hMSH2DAPK1HBA2BRCA2KIP2/LIT1IGF2H19
Genes (6): BRCA2, DAPK1, HBA2, IGF2, MLH1, MSH2
